Source: Rummagene, which extracts columns of genes from supplementary tables. Genes are given as human symbols even where the study used another organism, and not in the table's order.

Genes (26): PARP1 PIM1 FNTA MMP8 ADORA3 ESR2 NR3C1 CDC7 CA2 MMP9 BACE1 ADAM17 MMP13 MMP3 ESR1 ALOX5 ADORA2A IDO1 MMP2 PTGS2 PTPN1 CA1 ACHE HSD11B1 CA4 MMP1
Column: v1.xml-TABLE_4-Gene_symbol

Paper: PMC13530432
